Paper: PMC11929803
Source: Rummagene, which extracts columns of genes from supplementary tables. Genes are given as human symbols even where the study used another organism, and not in the table's order.

Column: 41467_2025_58074_MOESM1_ESM.pdf-6-Unnamed_5
Genes (10): ACTA2, ATP2A2, BMP4, CCL26, DCN, LAMA2, MYH11, MYL9, TAGLN, VMP1
